Gene lists read by software from the paper's tables and supplementary files (Rummagene). Names were converted to human gene symbols, whatever the organism studied; row order is not kept.

Genes (13): CALR, SRSF2, SH2B3, TP53, EZH2, KRAS, RUNX1, MPL, DNMT3A, SF3B1, U2AF1, NFE2, NRAS
Column: medgen-36-1-medgen-2024-2003.nxml-Table_1-Unnamed_0

Paper: PMC11006376
